Paper: PMC9938769
Gene lists read by software from the paper's tables and supplementary files (Rummagene). Names were converted to human gene symbols, whatever the organism studied; row order is not kept.

Column: CMMM2023-9150324.nxml--Gene_name
Caption: 4 main active ingredients and 6 core targets are shown in Figure 7 and **Table 4**  The results of molecular dockingVEGFAMMP9AKT1NOS3VCAM1PPARG
Genes (29): ACE2, ADRB2, AGTR1, AKR1B1, AKT1, AR, CAT, CD40LG, CTNNB1, CYP19A1, DPP4, ESR1, GPT, HIF1A, IL4, LEPR, MMP9, NOS2, NOS3, PLAT, PON1, PPARG, SELP, SIRT1, SOD1, STAT3, TGFB1, VCAM1, VEGFA

Column: CMMM2023-9150324.nxml--Target
Caption: 4 main active ingredients and 6 core targets are shown in Figure 7 and **Table 4**  The results of molecular dockingVEGFAMMP9AKT1NOS3VCAM1PPARG
Genes (6): AKT1, MMP9, NOS3, PPARG, VCAM1, VEGFA
